Paper: PMC13772085
Source: Rummagene, which extracts columns of genes from supplementary tables. Genes are given as human symbols even where the study used another organism, and not in the table's order.

Column: ml6c00424_si_001.pdf-0-S8
Genes (6): RPS15, RPS27, RPS21, FAU, RPS24, RPS18
